Paper: PMC4056374 (part 1 of 3)
Source: Rummagene, which extracts columns of genes from supplementary tables. Genes are given as human symbols even where the study used another organism, and not in the table's order.

Column: gb-2012-13-12-r124-S24.TXT--gene
Caption: a space of altered genes in a given dataset (Additional files 21, 22, 23, **24**)  Additional file 24Ranked list of candidate driver genes for the GBM dataset when copy number amplifications and hemizygous deletions were included in addition to the mutations, high-level amplifications, and homozygous deletions. rank: rank of the gene according to DriverNet, gene: gene symbol, gband: gene chromosome location and gene band, SNV.Indel: number of cases with SNV or indel in that specific gene, HLAMP: number of cases with copy number high-level amplifications, AMP: number of cases with copy number amplifications, HOMD: number of cases with copy number homozygous deletions, HETD: number of cases with copy number hemizygous deletions, covered events: the number of events (edges) connected to the gene on the left of the bipartite graph, node degree: the number of genes connected to the gene of interest in the influence graph, p.value: P value corrected for the multiple test using the Benjamini-Hochberg approach, CGC.status: Cancer Gene Census (CGC) membership status (1 = found in CGC, 0 = not in CGC), percentage.event: percentage of cases with genomic aberrations in the gene of interest, p.way: top pathways associated with outlying genes (posterior probability > 0.8); numbers in parentheses show the posterior probability  Click here for file
Genes (533): CD274, CDKN1B, IKBKG, CH25H, MBD4, DLAT, REN, DDX23, XRCC3, EXT2, PREP, CCND2, PDCD1, NMRK1, EDEM1, DGKH, GAB3, MED12, RFXANK, AMT, ATM, LGMN, PCK2, IL2RA, AKT1, PTPRN, KPNA2, SMARCC1, EXOSC10, IGBP1, SEH1L, NT5C2, GBA3, PSTK, SUV39H1, MYH8, CTSD, TALDO1, GZMA, CXCL12, THOC2, CHRNA7, FTMT, SIRT1, SMARCE1, PRKCB, IFNA5, KIT, TEK, GUCA1A, CDK2, AP3M1, DNA2, ETS1, PCYT1B, LAMA2, FRK, CCNE1, PICALM, RPS6KA3, NCAM1, ZDHHC21, ACP3, HMGB2, ZCCHC7, NOX4, FPGS, PSEN1, ELK1, DCLRE1C, TK2, MYH6, AQP3, PTEN, PLA2G12B, GK, SARS2, SNW1, B3GAT3, NECTIN2, IGF2, NRP1, RHOA, PIK3CB, NET1, GALT, PIK3CD, SLC2A4, A1CF, NT5C1A, TLN1, PSMA6, IFNG, AP1S2, CTBP2, ALAS2, RENBP, LRP1, TAF5, NDUFB4, AVPR2, DLD, SMARCC2, HSD17B10, DNAJA1, LRRC4C, CD38, YWHAE, HLA-E, NUP62, BMP15, CNOT2, FLNA, AK3, NF1, LDHD, MDM2, FDX1, F7, PAPOLA, SAG, PRKDC, SNUPN, BDKRB2, SMPD1, STX4, ABCD1, IMMP1L, ITGB1, MAFK, FUT9, AP1S3, NRBF2, PANK1, RRM1, ERCC6, CALM1, ABCC2, ARHGEF6, WAS, L1CAM, PTP4A3, CDKN2B, ACTL6A, PHYH, PDSS1, CHST12, EPO, CLDN2, SLC25A5, BRCA2, ACOT1, DUSP6, CYB5R3, RB1, FZD1, MGMT, GOT1, CRLS1, UGT1A8, UGT2B4, GNA15, CD40LG, ACSL5, OR52N5, GUCY2F, HK1, SEC61A2, GLUD1, AGTR2, UNC13B, RAP1B, THBS1, DUSP1, EXOSC8, MYH14, VIM, ARAF, KLHL9, PRF1, NUP98, MAPK8, CLN5, GABRA3, NR0B1, PIGA, SLC18A3, APBB1, KPNA1, APEX2, ATP5F1C, ARRB1, SMNDC1, ABCC8, IRF7, RPL21, DKK1, PPP3CB, LPL, CP, FBXW4, HEMK1, B4GALT1, TUBA3C, RPA4, FLT3, HHEX, SUOX, EIF5, ATG4A, MTHFR, ERBB2, PLCB3, ST3GAL1, ACAT1, POLA1, LIPA, RAD51D, PSMD1, MLH3, GBF1, SYT1, PIR, CHST6, ADCY6, COL11A1, GATA1, SH3GL2, LDHA, CD200, WEE1, F8, IGFALS, ETV7, DIAPH1, ACOT7, PLD2, POLL, PDK2, NUP58, ATP6AP1, PFKP, MAX, RCC1, LRP6, NRXN1, DNTT, GNAS, STX1A, GALC, FOS, PAX4, PLOD2, RANGAP1, ACAT2, PRSS3, SMARCA2, PLAU, DYNLT1, NOS3, NOTCH1, NSF, LMNB1, AKR1C4, MAPK3, ADCY5, CUL1, STX7, CREM, GSK3B, ACTA2, GTF2A1, BCO1, ALPI, SH3KBP1, HRAS, EP300, CSF2, NR1H3, CASP6, GCH1, MVD, POLD1, PGK1, RDH12, PTF1A, TNNT3, DDX20, IL2RG, RALA, EGFR, POMT2, HTR2C, NFKBIA, NRG2, GAD2, H2AB1, LSM6, PRIM1, ACP4, OR2S2, ARHGAP19, NFIB, SSR4, MICA, SORBS1, MYO1A, DYNC1H1, F2, ITPR3, INSR, TERT, ESR1, CASP1, WARS1, ERBB3, GLS2, SPCS3, TRIM21, THBS2, PSMA5, TAF1, RPS6, ARR3, CETN2, MNAT1, JAK2, MTMR2, DICER1, CHSY3, ALDH3A2, ATP6V1E1, TLR2, TP53, BECN1, ATG3, ACSS1, LAMC3, MAPK1, CA6, TPM2, INHBA, CER1, HDAC1, NT5C3A, ADRB1, MAN1A1, FAR1, FOXA3, FUCA1, CD80, ARRB2, FGF8, PAX2, BCHE, UBE2D1, PRKX, ISY1, SMUG1, GTF2H1, MACROH2A2, VTI1B, NDUFB8, RGS10, AR, BTRC, SCD, CLTA, VTI1A, GLUD2, NCK1, UBA1, CASP9, SNRPD2, OR6C1, BMPR1B, MED4, GSTZ1, EXOSC1, ILK, B4GALT2, ITGB3, HSP90AA1, BAK1, SPIRE1, CHRDL1, GP1BB, CNOT4, TNFSF11, TUBA1C, ALG13, HSD17B12, FUCA2, DAO, PRKAR2B, NUP88, PSMD10, CA5B, AQP7, DIS3, HS6ST2, NSDHL, PRPS2, UBQLN3, SLC10A2, SI, BMAL1, CMA1, NUP43, RNASEH2B, XRCC2, MYO9B, C1GALT1C1, CYP2C18, PIK3R1, SMC1A, YKT6, ABCD4, PRKACB, UGT2B17, CDKN2A, NCOR1, THOP1, IFNB1, NUP93, VCL, CNGB1, NDST2, ITGA5, NUP205, AGA, ALDH1B1, DMD, RFXAP, BMPR1A, GLA, ADAM10, GSTO1, ECHS1, PAPSS2, ALG5, NEU2, MAD1L1, RPL10, NOLC1, CCNB3, BCAT2, NOTCH2, WARS2, POLE2, CAPN6, UBE2L3, KALRN, COL4A5, HSPA2, PLCB1, ARHGAP9, ACTB, SEC61A1, FANCG, HEXB, ADAM12, ITGB7, MAPK14, HPRT1, POLR2L, GNAT1, ARHGAP6, POLR2A, VLDLR, NCOA1, CENPF, GLI1, ACTN1, BET1L, POLR2I, TRAF6, PTPRE, TH, ASIC2, NSD3, OCRL, PIK3CA, CAMK2G, RAN, TAS2R50, RHOG, HACD2, PRKG1, CSGALNACT2, RAG2, AGTR1, GNG3, CYP51A1, CFP, COX8C, GJB1, BSG, CASP7, NR1I2, NDUFB6, CHST7, MET, NONO, TAF1L, MTMR1, GJA1, UGT2B28, APEX1, INS, PLAA, SERPINB2, RBBP7, UPF3B, DYRK1A, CYP27B1, MAOA, BUB3, JUN, TAP2, CSNK1E, AP2M1, HNRNPA1L2, NEGR1, PLXNB1, SMS, PSPH, PIWIL3, PARS2, VAMP3, PDHA1, MTHFD1, ATP1B4

Column: gb-2012-13-12-r124-S4.TXT--gene
Caption: with seven of these found in CGC (Additional file 3). In total, DriverNet identified 3**4**  Additional file 4Ranked list of candidate driver genes for the GBM2 dataset. rank: rank of the gene according to DriverNet, gene: gene symbol, gband: gene chromosome location and gene band, SNV.Indel: number of cases with SNV or indel in that specific gene, HLAMP: number of cases with copy number high-level amplifications, AMP: number of cases with copy number amplifications, HOMD: number of cases with copy number homozygous deletions, HETD: number of cases with copy number hemizygous deletions, covered events: the number of events (edges) connected to the gene on the left of the bipartite graph, node degree: the number of genes connected to the gene of interest in the influence graph, p.value: P value corrected for the multiple test using the Benjamini-Hochberg approach, CGC.status: Cancer Gene Census (CGC) membership status (1 = found in CGC, 0 = not in CGC), percentage.event: percentage of cases with genomic aberrations in the gene of interest, p.way: top pathways associated with outlying genes (posterior probability > 0.8); numbers in parentheses show the posterior probability  Click here for file
Genes (113): DES, TAF1, NBN, COL1A1, RELN, FGFR2, GRM1, DOCK1, FGFR3, CSNK1E, THBS1, PSMD13, KPNA2, CAPN3, PIK3C2G, HLA-E, PIK3CA, CHRNA1, MET, FGFR1, CYP27B1, PPP2R5D, KIT, F13A1, SHH, EPHA8, EGFR, MAPK8IP3, MDM2, PAPSS2, PIK3R1, CHRNA3, KRAS, EPHA6, BCR, ERBB2, COL6A2, DTX3, EPHA3, BRCA2, NF1, ETNK2, MMP15, SLC16A1, CCK, MTOR, FLT1, MTAP, RB1, PDGFRA, HTR2A, TBK1, ITPR3, LAMP1, PIK3CG, FRZB, KAT6B, IRAK3, RPS6KA3, COL1A2, ITGB2, CSF1R, POU2F1, ABCA13, SLIT2, TEK, BCAR1, EP300, A2M, RYR3, SFRP1, NTRK2, RPN1, NDUFA10, IDH1, NOS3, INSR, GRM5, ITGB3, CHEK2, PTK2B, NMBR, MAN1A1, PRKCA, PRKCZ, CDH1, CCT2, PRSS1, GNAS, FURIN, ABCA1, STAT1, PIM1, TP53, WNT2, HSP90AA1, MAPK9, EPHA7, TSC2, ALDH1A3, GSTM5, PRKCD, PTEN, IRS1, PRKDC, KALRN, DSG2, NOTCH1, DDIT3, IFNA21, FBXW7, HSPA8, SOCS1

Column: gb-2012-13-12-r124-S8.TXT--gene
Caption: RB1, PIK3CA, CLTCL1, ATIC, CREBBP, MET, PPP2R1A, CLTC, CTNNB1, BRAF, and TSHR (Additional file **8**)  Additional file 8Ranked list of candidate driver genes for the HGS2 dataset. rank: rank of the gene according to DriverNet, gene: gene symbol, gband: gene chromosome location and gene band, SNV.Indel: number of cases with SNV or indel in that specific gene, HLAMP: number of cases with copy number high-level amplifications, AMP: number of cases with copy number amplifications, HOMD: number of cases with copy number homozygous deletions, HETD: number of cases with copy number hemizygous deletions, covered events: the number of events (edges) connected to the gene on the left of the bipartite graph, node degree: the number of genes connected to the gene of interest in the influence graph, p.value: P value corrected for the multiple test using the Benjamini-Hochberg approach, CGC.status: Cancer Gene Census (CGC) membership status (1 = found in CGC, 0 = not in CGC), percentage.event: percentage of cases with genomic aberrations in the gene of interest, p.way: top pathways associated with outlying genes (posterior probability > 0.8); numbers in parentheses show the posterior probability  Click here for file
Genes (1532): PRKDC, GUCY1A1, CHST15, PTK2, MYLK, EIF2AK2, COL3A1, FAR1, MANBA, L1CAM, CCR8, DNM1, NLRX1, MCHR2, SEC23B, NCOR1, CD47, OR12D3, PREX1, CTNNB1, RASA1, DLC1, MS4A1, PLAU, PENK, GPER1, ELK1, GRIN2D, ECT2, DOCK1, ALDH3A1, ABL2, UNC5C, TUBB4B, RFC1, GPX6, PRKCB, PTPRR, HTR1F, PARN, SDC2, P2RY13, OBSCN, VANGL2, OR8B12, OR2T6, PATJ, TNFAIP3, H4C8, MYH7, CARS1, PTGS1, ABCA4, GEMIN4, OR8U3, H2BW1, NUMA1, PTGS2, VAV2, CYP4A11, GTF2H4, DPYD, AP1M2, IL6R, SEC13, YES1, FUT8, MMP2, AK3, LIMK2, SSTR1, MMP1, FGD4, ATG3, HK2, ANPEP, CACNA1D, MTMR1, TAS2R1, HSPA4L, RIGI, B2M, NLRC4, LPAR6, HSD3B2, TXNDC12, CARD11, NPR2, APAF1, MID1, PTDSS1, ABCA8, PRKAR2B, ADCY9, LRRC4C, SF3B3, RPS6KA1, PDE1A, RPN1, EHD4, OR1L8, RHOA, NMUR2, CD8A, PIK3R1, PYGM, PSD4, ACKR1, CTNNA3, OR8D1, FGF23, EBP, DHX9, MAPK6, OR5L1, ADH1B, AKR1C4, PRPF40B, TRPC1, SELE, PIGO, GNAT3, CAD, GLI2, MYH11, CUL5, DNAH11, PXN, GSTA1, OR11G2, CENPE, DTX2, DEPDC1B, NUP160, MAN2B1, KCNJ1, PRKCQ, PRUNE1, GNA12, RUNX2, OPRD1, IDE, PRPF40A, BMP10, GNPAT, ANAPC2, LAMB2, OR10H5, CCL7, TDP1, PSMD3, CACNA2D1, HSP90B1, NEDD4, PDGFC, MEF2A, GABRQ, OR4D2, WAS, EGR1, P2RY10, GRIK2, LAMB4, LAMA1, NUP133, AKAP9, HAO2, HEXB, HK1, TNIK, OR5H2, SMARCA2, PLD2, OR1A1, HSPA1L, CNTN1, CAMK2B, SERPINA5, EDC3, PRPS1L1, TRA2B, EIF5B, CHST2, ST3GAL2, CXCL8, ITK, AOC3, TARS2, APC, CDS1, TRAF6, SOS1, PRKAA2, CHN1, NUF2, CASK, NRG1, JUP, NOD2, PPARA, CSF3, KCNQ1, CAMK4, RET, IRF3, AKAP13, COL7A1, ITGA5, BMPR2, CNTFR, CBLB, OR4A15, ITPR1, ABCC12, EP300, FZD7, CLIP1, OR4K13, TAPBP, PKN1, AP1M1, LEPR, LCP2, B9D2, STX3, MAPKAPK5, IGF2R, RELN, EPHA7, AGTR2, SRGAP1, DBH, CACNB1, UGT2B11, MMP21, ATM, PDE7B, EEF1D, RGS7, OR2AT4, STAG1, ITPR2, SOS2, MUC5B, ABCA9, NCOA1, PCNT, FOS, IL7R, OR4K15, FLNC, OR5I1, PTPN5, TNFRSF10A, RPL15, OPHN1, SAE1, HAO1, CYP27A1, ARFGEF1, BRAF, LRRK2, ITGA4, ABCG1, BLK, TRDMT1, MYO9B, GABRA1, ETV6, TACR3, MYH14, PDE2A, HTR1A, CYP4A22, ATP1A3, SCTR, ARHGAP32, PGF, COPA, TLL2, TBCA, ERN1, COL4A4, TGFBR2, GALNT13, DGKH, CCAR1, CPT1C, SMARCA4, MAPK14, RRM2B, TMLHE, RPL10A, CELA2A, RIPK2, GLG1, HDAC6, DNAH3, TRPV4, INHBA, STXBP1, DMD, OR51A7, ACVR1B, PLOD2, MYO5C, HS3ST5, LAMB1, OR7D4, ADRA2B, ARHGAP20, DGKA, AK7, UBA3, YWHAB, NDUFV3, TCF7L2, IGF1R, GYS1, SHC4, BMP15, SERPINC1, OR5M1, SH3GL1, CSF1, NUP37, SEMA5B, SCNN1G, COL6A3, RORB, PDE6A, NCR1, EHHADH, OR6K3, NT5C3A, SEMA4F, OR2L13, OR6Y1, TRPC3, RXRA, MARCO, IPPK, OR51A4, ARSG, SPRY2, MBTPS2, GRIA3, LIMK1, PRLR, PIKFYVE, KIR3DL1, PRKD1, PHKA1, DPAGT1, NFATC1, MPDZ, ARHGAP15, COL4A3, PACS1, MAP3K10, OR5AK2, PSMB1, ADCY5, TJP1, RHOB, AHCYL1, OR5V1, ABLIM3, HSD3B1, ACACB, DNM2, CYTH2, KNG1, UTRN, IARS1, KIF2B, RDH8, ARHGEF1, ADRA1A, LNPEP, TAS2R42, IARS2, ATP1A4, LDLR, PSMD1, UBE4B, CDH1, NF1, MAPKAP1, PNLIP, PIWIL1, PRPF8, GABRA6, LHCGR, CDC25B, SPOP, AP3B2, NOS2, EDA, SRRM1, JAM3, AP2A1, DLG1, CD19, PAK6, COL4A6, NCOA6, PDK3, CHRM3, GRM8, TACR1, ROBO1, RASGRF1, KALRN, GRB7, ITGB7, DOCK2, MADD, PLA2R1, XYLT1, OR4K2, DAD1, CD34, NCF2, ODF2, KPNB1, MED17, ATP2B2, NTN4, EIF2AK3, MAS1, CACNA1E, VEGFA, MAP2K4, OR4X1, GUCY2C, NUP85, PDGFRB, ACTN2, GNB2, ICAM3, EIF4A1, IFNA13, CTSA, PFKFB3, HTR2C, LPP, MMRN1, DYNC1H1, UCK2, GLCE, TUBGCP4, EIF3I, NCAM2, MCC, RTN4, TAF5, IKBKB, MC3R, DST, DGKB, GABRE, OR4C11, ELMO2, NUP153, MBD4, U2SURP, RYR2, NRXN3, ABCA6, SEMA3G, EPAS1, DCC, PSMD13, TF, RNPS1, SMARCA1, KIR3DL3, GAB2, P2RX1, GFPT2, TPR, CHN2, IL21R, OR8H3, DDX46, ACAP2, BDKRB2, DDO, ATP5PO, NUP188, ACLY, OR10G7, NFAT5, DDC, ITGAL, DDX6, ST3GAL3, HRH4, OR2L8, PTPRJ, GGA1, OR14C36, FCGR1A, MET, COL11A1, MYH3, CACNA1A, HNF1B, MYO18B, PAX3, PRKAR2A, ARHGAP18, CLDN18, ACTG1, SYNJ1, IQGAP2, SSH1, CACNA1B, VDAC2, CADM1, NTNG1, PLPP1, GAD1, VAV1, PTPN11, GNA14, SLIT1, CHD4, NIT2, IL13, CYP7B1, CDC5L, SUPT5H, TLR6, LRP2, TDG, ATP5MC3, KIFC3, IRS1, PIK3CA, DDB1, HSP90AA1, KLHL9, SRGAP2, PLXNA2, GNAT1, PSENEN, VCL, F13A1, MCM2, ROBO3, CACNA1F, DVL3, TKT, SLC2A2, CEP192, SLCO1B1, C4BPB, LIG3, STAT5B, SRD5A2, OR11H6, MICB, C8A, POLD3, GRIA4, TBC1D4, XCL2, TTN, CHMP4A, UGDH, CELSR2, ATP1B1, NPAS2, WNT2B, CSNK1E, PSMC3, PREP, ZFYVE9, PSMB4, ARHGAP35, OR4C16, OR56A1, EIF1AX, ACSL4, OR9G4, VEGFD, FMN2, PAX6, AARS1, TSHR, RPS27A, ANAPC4, CYP21A2, EHMT2, ACOT12, DDX5, PECAM1, RAP2C, BCL6, NR1H4, SNRNP200, GRIA2, HK3, TFB2M, AMHR2, PAPPA, SPRY1, HNRNPA3, EGFR, OR51T1, CLNS1A, ITGA2B, ABCA10, PLA2G4F, OR2L2, ADAR, ETFDH, SIN3B, HGF, CD55, ERBB3, SDC1, KIR2DL3, AASS, UPF3B, OR4C13, PFN4, ST8SIA1, PRSS2, OPRK1, REL, POMC, LILRB1, DDB2, VARS2, KAT6B, GRM1, OR13C5, SGO2, NPFFR2, CENPO, PNP, XRN1, LYN, U2AF2, DTX3L, HTR1E, G6PD, ALB, UNC5D, SMC1A, CGNL1, RGS9, OCRL, PPBP, DLG2, NUP98, OLR1, PPP2CA, ITGA10, ITGB6, TAF12, OR2C3, OGDH, NOTCH4, WBP11, GORASP1, PSMB5, THOC1, OR3A2, CSNK2A1, TAF1, BRCA2, PRKACG, CPAP, VAV3, MACF1, FEN1, IRS4, DDX42, XRCC6, ADCY2, P2RY2, TAGAP, UBE4A, SNAP47, MTREX, AMPH, RBM25, AIM2, CD1B, CASP1, PTPRM, UGGT1, ADCYAP1R1, ABCB4, NFASC, FADS2, CBLC, CNGA1, ATP6V1D, DDIT3, HEXA, PTEN, MYH8, OR51F2, GSS, NT5E, IFNA5, ATP12A, H3C2, SLIT3, GMPS, GRIK3, GNAI2, WNT6, CDH17, ATP2B1, SPR, CLTCL1, RAD50, UBQLN3, TUBB3, NLGN3, HADHA, AP1G1, GRIN3A, THBS2, ARHGEF9, OR5D16, STAT4, ADORA3, MGAM, NSMAF, PLAUR, IL19, MYH4, SMARCC2, ABCC1, OR10J5, S1PR1, EPHA2, POLR2B, TP53, HAGH, PIGG, DCK, ST6GALNAC3, AMPD1, TAF1C, HRH1, BAZ1B, CLCA1, RBL2, EPHB3, GTF3C2, DAB1, DNASE2B, PLEC, EDNRA, SLC2A1, GTF2B, TFDP1, CHERP, PIK3CB, SEC63, GHRHR, H4C13, PTPRC, CCKBR, STAT3, PCK2, RPS6KB2, CXCL9, PDE1B, TNFSF8, DGKI, TFRC, VCAN, IRAK1, PRKCG, YBX1, B4GALT2, RFXAP, H1-4, TNF, STAT1, AGPS, FSHR, PDIA3, PTCH1, MYO1B, NRAS, NUP93, THBS3, SPCS3, CADM3, DSG3, F2R, STAG2, PLCB1, TRAF5, S1PR3, RPS6KA2, ABCA1, NFATC2, EIF4A2, TAS1R1, TUSC3, SETDB1, PTGDR, C5AR1, OR52I1, PSD3, CDH2, EIF2S1, ERBB2, DNM1L, LAMA3, CCR6, CEP290, CLDN17, PGK1, H2AC20, ADCY10, GLI3, TP53BP1, TRAF2, CHUK, SF3B4, TRPC6, ALDOC, MED1, SLC25A4, DNAH5, ADORA2B, PIK3CG, NCK2, OR52N4, HNRNPA1, NTRK1, PCSK5, OR2F2, CPE, AR, OR4L1, MC2R, ICAM1, CXCR3, OR4M2, GABBR2, PPIL1, FZD5, UQCRB, IPO5, GABRG2, MAOA, MTOR, EHD2, GPR50, CHSY3, CD2BP2, CHMP4C, KDR, SNW1, TAF4, PARD6A, ALDH1A1, NLRP3, NUP210, ASH1L, MYL4, ITGAV, CHMP4B, AMPD2, IFNL2, WNT16, GTF2E1, AVPR1B, PDE4C, ATP6V1E2, LPA, AARS2, PDIA4, DDX23, PAK5, EPHA1, CTNNA1, MDC1, ELP1, AP2B1, IGFBP6, MAP3K5, PSAP, NPLOC4, ELOA, MCM10, GABRA3, UNC5B, RPN2, PPARD, UGT2B7, INPP5B, INPP5D, CYP2C19, LRPAP1, CHRND, PFKP, SF3B2, RELA, CCNT1, NR3C1, SNRPB, ITPKB, RASGRP3, CCT4, RASGRP1, DLST, ACIN1, GK2, DNAH2, BUB1B, ATP2B4, FAT1, ATG4C, GRM7, ABCA13, FGD1, ARHGEF7, GCNT4, COL11A2, CD3E, ATP1B4, FANCL, PPP1R3A, MTTP, YAP1, PSMD10, LPL, HLA-DRA, CREBBP, FGB, RRBP1, COL27A1, TPM2, OR1N2, CFTR, E2F2, LAMA2, SLC10A1, DPM1, ETS2, FBXW11, DCTN2, APOB, CASP7, COL1A2, UBQLN2, CNGA3, ABCA5, ATP1A2, KCNMB2, EXOC4, CENPF, GPI, CNOT1, PDGFRA, RXRB, LAMP3, PEBP1, DSCAM, PREPL, ABCC10, MSN, C2, OR2W3, ITGA8, GRB2, NFKB1, GPR156, FARSB, SIGLEC1, ABCA12, OR4F6, NCKAP1, MYLK2, OR4A47, CHRM5, TRIM37, ADH5, AGAP1, MYL10, DHX8, SKIC3, PRKG1, TLR4, COL9A1, CACNA1S, UGT1A10, OR2K2, CREB3L1, INPPL1, OR5M10, EIF3K, OR7C1, GALNT17, ALPL, LAMC3, CYP11B1, SLC18A3, LIFR, PRPF4, OR5B17, ATP6V0A2, RHOT1, MCM4, PELP1, KMO, PPARGC1A, NDUFS1, SKIC8, NOTCH2, ATP1A1, FMN1, UGT2B10, CD84, CYP2A6, STARD8, ATF1, SHC1, GDA, TPO, CTSL, AKAP8, SVEP1, XDH, DNAH10, PPT1, HSPA5, GRK7, MGAT5, AP1B1, PPP3R2, GEMIN5, RIMS1, CSAD, NGEF, KAT2B, NRXN1, CMPK1, APBB2, SNCB, MTMR6, OS9, CUL7, CCNH, CNTNAP2, LAMC1, NSD1, CALCR, GSTO2, THOC2, AP4B1, BIRC3, RPS6, GNPTAB, NUMB, OR8U1, OR4K1, MEF2D, ABCA3, NCOA3, PCSK1, MAN2B2, NR1H3, INSR, ACADVL, FUT9, C8B, ARHGEF4, MST1R, ADCY1, OR2M2, UGT1A8, DYNC1I2, ENPP3, NR2C2AP, USP2, ABCD2, CENPP, PPP2R5C, TTF1, SALL1, SH2B1, ATIC, DIAPH2, ASNS, AFDN, CXADR, OR10W1, MYH10, RICTOR, CLCA2, ROBO2, OR51B6, GRK5, ITPR3, ADCY3, TRIP12, PPP2R5A, RBL1, CCNT2, DRD1, TAS2R8, ABCB11, ANGPT1, RASGRF2, EXOSC2, MYH1, PSD, GRK3, CDKN1B, CCL28, TBP, GANAB, SEMA3D, HMGCS2, CYP1A2, TLN2, MAP2K6, ACAT1, AK2, ALDH3A2, ITGA3, IL18R1, NUP155, PDPK1, MAN1A1, BMP1, COL5A1, BRCA1, ALG8, KIR3DL2, COL17A1, LCT, MYO7A, ATF6, MED13, PARS2, ADA, SLC26A3, ABCC8, GSK3A, PRKCH, PDE6H, ITGB2, MASP2, PRPF19, KRAS, CD22, ASAP1, VPS4B, UGT1A7, OR2A12, SPRED1, SEC23A, TLR8, FGA, BTK, ERLEC1, HHAT, TIAM1, PEX6, GTF2IRD1, PCDHGC4, NPC1, ATP5MC2, NDUFB9, PTGFR, FABP2, MYH2, SMARCB1, CHRNA5, ZNFX1, CYP2C18, PYGO1, CR1, PCSK2, EPHA3, LAMB3, NT5C1A, AHCYL2, DHX16, ABCB5, SYVN1, OR5P2, F5, MTHFD1L, PLXNB1, RUFY1, ACE2, MED23, UGT2A1, SEC61A1, CDH3, IQSEC1, MTHFD2L, SULT1E1, PAH, EPHB1, KIR2DL4, OR10A7, RPL32, PLXNC1, EXO1, ABCC2, PLXNA3, FADD, TNR, DHX15, VWA2, BCAT2, PIGH, LRP1B, IL2RA, WRN, MTHFD1, DCTN1, GRIN2B, ERBIN, PIGK, PTPRF, EIF2B5, DTX1, ARHGAP25, OR4C15, MYO5A, COPB2, ACVR1, UNC13B, PDE10A, NEB, OR2AG2, AOX1, HERC2, GLO1, PIK3R4, ATP5MF, SEMA6C, CLASP1, CHRNA1, GRM3, POLD2, SKP2, EP400, SMURF1, TJP3, KCNJ11, EPHB2, ACSL6, PAFAH2, SPTAN1, CHRM2, UGT2A2, LPAR1, SLC25A5, CYP26A1, ACSL3, OR2W1, CTSG, COL5A3, PDE3A, NUP214, GSN, MASP1, LPGAT1, CD38, IL17RB, SARS2, SLC10A2, OR8A1, OR51G1, PGAP1, GRM5, FGF6, MED12, APEX1, ATP6V1F, ITGA1, TUBA4A, GINS1, ARID1A, CLCA4, GTF3C4, ACSL1, RRN3, BDKRB1, SEC61A2, JAK3, MAP3K4, FARSA, RIT2, GRID2, UAP1, OR8H2, ERN2, ITSN1, KNTC1, HES1, NUP205, WNT4, MAOB, THBS1, OR7G1, RAB4A, HERC1, MUSK, H2BC21, PI4KB, SI, USO1, GNAS, COL22A1, OR2A4, MAN2A2, EIF3E, PRMT5, SPRED2, OR6V1, AKR1B1, RB1, UBR5, NEU1, CD80, GMPR2, BIRC6, POLE, PSD2, TIAM2, MLH1, MTSS1, RBMX, IFNA1, CPS1, ACAT2, COL14A1, TUBA3C, SEC11A, NOS1, KIT, OR4C12, BUD31, UXS1, KAT7, SORBS1, OR6A2, OR51Q1, STAM, SF3A1, ABCC11, PLCG2, CARD18, H3C3, HLX, TAS2R50, TAF6, OR5F1, NCKAP1L, SVIL, FLT1, IL20RA, OR51I1, NUDT5, RAB3B, NDUFB7, FBXW7, IL18RAP, MCF2L, PRKCI, MGAT5B, ERCC6L, SNRPA, SEMA6A, PAK3, SRSF11, DRD3, TPK1, ACOX1, HUWE1, CCL17, TRIT1, CYP8B1, PRKCE, LDHB, ANGPTL4, CUBN, CYP2A13, RPA2, MAP3K7, OR2M5, PLCB2, HLA-G, B3GALT2, PLA2G6, ENTPD3, ERCC6, MMP16, GFRA1, GABRB3, UGT1A9, PAK2, PTPRB, ANAPC5, ARF5, GRIN2A, CLDN15, LRP1, SLC11A1, CLDN10, THOP1, GLS, HSD17B4, PNLIPRP1, TAT, ITGA6, LPAR3, PRPF3, FOXA2, MITF, MYBPC3, CPSF2, DNMT3B, MBTPS1, CAMK2D, SSRP1, UBE3B, BMX, MTNR1A, SGSH, NLRP4, WNT9B, CCR3, PLCD4, ARAP3, MYH9, ERCC5, ABCC9, ALG1, OR5M11, YBX3, OR6T1, PGD, MED26, IL12RB2, MYO9A, EEA1, RND1, ABCB1, ATP6AP1, CNOT3, SRSF1, B3GAT2, GLI1, H2BW2, CHRD, UBA7, TRIM21, CSGALNACT2, OR10X1, MCM5, HTR5A, LPAR4, SEC62, POLE2, HTR2A, AMPD3, PPP2R2A, NUP54, MAPK8, F11R, GRB14, GGT5, PKLR, C7, ENPP1, BACE2, F9, CNTF, TAC3, UQCR11, CLTC, HLCS, OR4N5, RASAL2, SUV39H2, PREB, ACE, SCNN1B, TAF6L, LLGL2, GTF3C1, HTR6, PIAS2, XYLB, FN1, DNAJB11, NCR2, UBE2Q2, F2, CACNA1C, STAT2, CDA, MYH13, OR8J1, GRK1, COL4A1, BAAT, C6, MAP3K2, PPP2R1A, DKK1, SLC6A3, CCT5, OR5B21, F8, PLCB4, PIP4K2B, CEP250, H4C16, GRIN2C

Column: gb-2012-13-12-r124-S15.TXT--gene
Caption: and PDGFR signaling and AKT1 outliers were enriched for FoxO family signaling (Additional files **15**)  Additional file 15Ranked list of candidate driver genes for the GBM dataset. rank: rank of the gene according to DriverNet, gene: gene symbol, gband: gene chromosome location and gene band, SNV.Indel: number of cases with SNV or indel in that specific gene, HLAMP: number of cases with copy number high-level amplifications, AMP: number of cases with copy number amplifications, HOMD: number of cases with copy number homozygous deletions, HETD: number of cases with copy number hemizygous deletions, covered events: the number of events (edges) connected to the gene on the left of the bipartite graph, node degree: the number of genes connected to the gene of interest in the influence graph, p.value: P value corrected for the multiple test using the Benjamini-Hochberg approach, CGC.status: Cancer Gene Census (CGC) membership status (1 = found in CGC, 0 = not in CGC), percentage.event: percentage of cases with genomic aberrations in the gene of interest, p.way: top pathways associated with outlying genes (posterior probability > 0.8); numbers in parentheses show the posterior probability  Click here for file
Genes (358): HLA-E, CNOT2, BAX, IDH1, CHRNA1, TBCC, AGAP2, ATP1B4, PTPRN2, COMT, CDH4, IFNB1, TLR8, C8G, BMPR1A, FTL, TRAF6, CENPC, GNAI2, BCOR, RFC4, ACSL4, CBL, ADORA1, ACTA2, C1QA, SPR, KPNA2, MAPK14, PPP2R5D, CDH13, MED14, SHH, ITPR3, B3GALT6, GNB4, PLAA, CEP290, PLA2G6, NRXN1, ACTL6A, CSF1R, CHRNA3, CDKN2B, LIPA, GNB1, EIF4G1, IRS1, CLDN2, CLOCK, NOTCH4, DDX3X, CLDN1, PIK3C2B, NOS3, TUBGCP2, FGFR1, EHHADH, MAPK7, CACNA1B, HSP90AA1, VAV2, AIMP1, AURKAIP1, CDC40, COXFA4L2, PSMB3, LAMP3, GRB7, SLC2A2, KAT6B, MAN1A1, HTR2A, FBXW7, GNRHR, KRAS, PDGFRA, DSG1, LIMA1, ETV7, AKT1, NOTCH1, LDHA, COL11A1, CACNA1S, MID1, SLC16A1, PHKB, PDE1B, CTDSP2, SGCB, GRM5, LAMP1, CYP27B1, RAD54B, PLPP1, PAK3, PIK3R1, STAT1, IL4I1, PSMD2, AP1S2, SNRPE, TXNL4A, ATP6V1C2, PTEN, LDHB, NFKBIB, CASK, FH, EPHB2, GUCA1A, CDKN1A, CCK, EPHA5, ATM, PTCH1, CFTR, DDO, CD36, NTSR1, FGFR2, TAF1B, PRKDC, NUP107, UGT2B17, TBK1, ELOA, GRSF1, MDM2, ARHGAP35, BRCA2, DTX3, EBP, RAP1B, FGD2, GPI, ALDH1A3, PRKCZ, UBQLN2, SLC4A4, PLOD1, TNFRSF1A, DCTN2, ATP6AP1, STK36, AVPR2, PRLR, NTRK3, SULT1E1, NAGPA, ADSS1, KIT, PHKG1, ARHGAP9, HGF, EDNRB, ROR2, XRCC6, PRKCG, WIF1, ITGB2, GLI1, TRA2B, CETN2, NECTIN2, RPS6KA3, RPL10, FAS, PPIL1, GRPR, CLN5, PARP4, FLT3, TP53, KISS1, FGFR4, EPHA3, POLR2H, INSR, DMD, ITGB3, KCNMB4, OR51A4, ROCK2, AVPR1A, DCK, KDR, POU2F1, FBXL3, OS9, GRM1, TAF9B, H2AB2, FLNA, GNS, CH25H, ARHGAP4, MTOR, OR4N4, MAPK8IP3, P2RY10, CEP135, AHCYL1, PIGX, ITGA5, DSP, CSTF2, CPT1C, PSMD13, ATP2B4, PRSS1, EIF3F, RHOB, JAK2, ABL1, LYZ, POLA1, BMX, PIK3CA, CHEK2, PANK1, PAPSS1, MAPK9, ERBB2, POLR2B, PPP3CA, CCNT1, PQBP1, PIGA, COXFA4, STS, PAPSS2, THOC2, CCT3, RXRA, LEF1, SNRPD2, AKT3, RFC2, TMLHE, LAPTM4A, DLL3, RPA4, CDK4, IFNG, NR0B1, LRRC4C, NAA10, ADCY6, RB1, HDAC6, FN1, MAPK12, THBS1, SLC16A7, CCT2, PAPOLB, SEMA3C, CASP9, CDKN2A, TPK1, UBE2D3, INHBE, PRKX, SSR4, IFNA1, KNG1, SMG5, COL9A3, SARS2, COL4A6, CA5B, ARHGAP6, GSTM5, KLHL9, FRS2, CAPN3, AMD1, NMBR, ABCD1, CDKN1B, CDH2, TUBA1A, SRSF3, MANBA, PSPH, WAS, ETNK2, KCNMB3, SFRP4, TNFRSF1B, AP2M1, HSPA8, AOC3, PMS2, GNAI1, FAF1, CHEK1, CTSH, FUCA1, GRIN2B, PIK3CD, SOCS1, MAOA, DIS3, EPHB3, PMF1, FANCF, UBA6, CTNNA3, TEK, RET, UGT2B28, A2M, HADH, CDH1, NGF, WNT2, EP300, MTAP, NFKB1, EPHA7, OR13H1, NFATC1, TNFRSF10A, DNAJC1, PGK1, NTSR2, EXOSC10, ABCA13, BCAT2, CCND3, MSH6, NOX4, MET, EXO1, PIK3C2G, SDCCAG8, GLP1R, CDH17, NDUFB5, NF1, PIK3CG, HES1, EGFR, FGFR3, CACNA1C, SAE1, VEGFD, SEC61G, CCT6A, RRM2, RYR3, SRGAP1, BCAR1, FLT3LG, TGFB1

Column: gb-2012-13-12-r124-S6.TXT--gene
Caption: p < 0.05, four of which were nominated by the Frequency-based approach (Additional file **6**)  Additional file 6Ranked list of candidate driver genes for the TN2 dataset. rank: rank of the gene according to DriverNet, gene: gene symbol, gband: gene chromosome location and gene band, SNV.Indel: number of cases with SNV or indel in that specific gene, HLAMP: number of cases with copy number high-level amplifications, AMP: number of cases with copy number amplifications, HOMD: number of cases with copy number homozygous deletions, HETD: number of cases with copy number hemizygous deletions, covered events: the number of events (edges) connected to the gene on the left of the bipartite graph, node degree: the number of genes connected to the gene of interest in the influence graph, p.value: P value corrected for the multiple test using the Benjamini-Hochberg approach, CGC.status: Cancer Gene Census (CGC) membership status (1 = found in CGC, 0 = not in CGC), percentage.event: percentage of cases with genomic aberrations in the gene of interest, p.way: top pathways associated with outlying genes (posterior probability > 0.8); numbers in parentheses show the posterior probability  Click here for file
Genes (346): MYO5B, ADCY10, STX2, GRM5, MMP27, LAMB1, EFNA4, WEE1, ITPR1, AGTR1, PLCE1, NT5C1A, RPL26L1, TNFSF4, NOS1, PAK6, PARP4, HSPA8, AKAP8, F5, KALRN, SRGAP2, PIK3CA, SEMA4G, CARD6, SEC23B, IQSEC2, EEF1D, XPO1, SDC1, ARHGEF11, SERPINB13, SIAH1, MAN2A2, ABCA6, SMAD7, AP1G1, CBL, CFL1, MDC1, CHRM3, TTN, LPL, TCF4, TSHB, MYH3, HEXA, GABRA3, TCERG1, LAMA4, TRAF6, GPX7, PIK3R1, GTF2E1, ITCH, IL22RA1, XRN1, RANBP2, NOTCH1, NRAS, ABCB4, CYP2A6, TLR5, UBQLN2, COMP, PSMA2, ADCY1, INHBB, NFKBIA, ACADM, STAG2, NCR2, COL1A2, CCNC, PCDH18, PNLIPRP3, DNM1, P4HA2, ABCA8, DNAH5, DCT, RDH10, EIF2B4, H4C12, IRF3, CCNT1, KCNJ5, PSMC3, DHFR, HRH2, AP3D1, ITGA6, SPDL1, ALDOC, DNAH9, TEK, NUP160, ITGA2, VAV3, TLL2, FLT1, GRIK3, RNF25, F13A1, ACKR3, FLT3, MYH2, HMGCS1, FOXA1, GTF3C4, PLA2G2C, KMT5B, GUCY1A2, BRCA2, PARD3, TPH2, DCTN1, NTRK1, SEC31B, APOB, NUP107, ANAPC5, IL18R1, LHCGR, GALT, LAMC2, UGT1A8, TAF1, MYH10, RB1, EIF2AK2, MYO5A, ATP1A3, MMP9, RHEB, TICAM1, PORCN, NSUN2, PRKCQ, ABCC9, AIRE, KDR, ACE, ITGAV, RASGRP2, IDH3B, CNR1, ARHGAP5, CEP192, CENPF, LAMB4, TSHR, COL4A5, HUWE1, ABCA1, CD48, SMG5, GPR50, OR6K3, ACIN1, NDE1, PSMD7, DDX3X, NCBP2, GRIA2, MYH7, PCDHA2, FXYD2, TRIP10, ALDH1A1, BRAF, ASAP1, DNAJC10, NCOA4, ARHGDIB, OR1N2, RBM5, SRSF7, NCOR1, HYOU1, TJP1, POMGNT1, VDAC2, EDNRA, APBB1, MYH8, NFATC2, EIF2AK4, GSTA2, RRM1, UBR5, PTEN, FOXA2, ERBB2, ABCB1, ITGB4, PGAP1, MPO, STAT3, HSPH1, POLR1A, NUP42, ATR, CX3CL1, PLCB3, SYNJ1, TAF5, FMN2, XBP1, IL1B, ATM, HNRNPH1, SLC2A1, SOS1, CFTR, COL6A3, ATP6V0B, GPI, TAF9, RBM25, KLHL13, CDC6, AP3B1, ACACA, TP53, H4C1, ITGA8, LRPPRC, ALMS1, UBE3B, AMY2B, PRKCZ, MASP1, MAP3K12, PGM2, MMP2, ATP1A2, ITK, GUCY2C, EPHA2, POLR1B, RFC5, OGDH, SMARCA4, FAF1, VPS37C, CYP24A1, TXNRD2, EHD3, CD86, MXD1, OR14I1, PGM1, XRCC1, NECTIN2, LAMA1, TP53BP1, REV1, ROBO2, FLNB, SP3, NSFL1C, MMP8, POLR3H, PLA2G2E, LIPC, CD19, GYS1, UQCRC2, DSP, NR3C1, DDX42, GRIK2, ADAR, CASP8, NUP43, GOT2, ARFGAP3, NSD1, ADCY9, ARHGAP17, NTHL1, CCT7, CALM3, TAF1L, JAK1, CLCA1, TMLHE, DNAH11, SRSF6, GAB2, EGFR, CHMP4C, LRP6, CUBN, ARFGEF2, PRKG1, FGA, PTGFR, TRPC3, PCDH17, PDE4B, RXRA, DGKI, GINS4, PLD1, H2BC9, NDUFS2, NCOA1, SETD2, NCF2, SNRPD2, CDH1, B2M, RRM2, CP, CNGB1, EXOSC2, RBBP4, SEMA5A, WNT16, TDO2, LRP2, TCF12, GH1, JUN, CREB5, SMAP1, TUBGCP5, ALDH5A1, SKIC3, RBM17, HDAC1, ERBB3, CTSG, DPYD, ELMO1, MET, CS, ALG10, NLGN1, GRM1, ATP4A, KNL1, DNAJB11, CLDN16
